Gene lists read by software from the paper's tables and supplementary files (Rummagene). Names were converted to human gene symbols, whatever the organism studied; row order is not kept.

Genes (1099): ABCA2, ABCC1, ABI1, ABI2, ABL1, ABL2, ABLIM1, ABRAXAS2, ACSL1, ACSL3, ACSL4, ACSL5, ACTA1, ACTA2, ACTB, ACTC1, ACTG1, ACTG2, ACTR10, ACVR1B, ADAM10, ADAM12, ADAM22, ADAM9, ADCY7, ADD2, ADGRA3, ADGRB2, ADGRB3, ADGRG6, ADGRL1, ADGRL2, ADIPOR1, AFAP1, AFDN, AGAP1, AHNAK, AKAP1, AKAP12, AKAP13, AKT1S1, ALDOA, ALG3, ALK, ANK1, ANK2, ANK3, ANKRD26, ANKRD27, ANO4, ANTXR1, ANTXR2, ANXA2, ANXA5, AP1AR, AP2B1, APLP1, APLP2, APP, ARAP3, ARC, ARHGAP32, ARHGAP35, ARHGEF10, ARHGEF12, ARHGEF17, ARHGEF2, ARL13B, ARL6IP4, ARSH, ARVCF, AS3MT, ATG101, ATL2, ATM, ATP11C, ATP2B1, ATP2B2, ATP2B3, ATP5PD, ATP6V1D, ATP6V1E1, ATP6V1E2, ATP7A, ATP9B, BABAM1, BACE2, BAD, BAIAP2, BAMBI, BAZ1B, BCAR1, BCR, BCS1L, BLVRA, BMPR1A, BMPR2, BNIP3, BRAF, BRD1, BRD7, BROX, BUD13, C1orf21, C2CD5, C5orf15, C9orf78, CACNA1B, CACNB1, CACNG4, CADM1, CALM1, CALM2, CALM3, CALR, CALU, CAPRIN1, CARHSP1, CASK, CBL, CBLB, CBX8, CCDC112, CCDC120, CCDC33, CCDC80, CCDC88A, CD248, CD2AP, CD46, CD99L2, CDC42BPB, CDC42EP3, CDH2, CDK12, CDK16, CDK17, CDK2, CDK3, CDK5, CDKL5, CDV3, CELSR2, CELSR3, CENPO, CEP128, CEP164, CEP170, CEP44, CEP89, CFL1, CFL2, CHD1, CHD2, CHEK1, CHGA, CHGB, CHPF2, CHRM3, CIBAR1, CKAP2L, CKB, CKMT1A, CKMT1B, CLASP1, CLASP2, CLIP4, CLMP, CMC2, CNKSR2, CNN2, CNN3, CNNM1, CNNM2, CNOT12, CORO1C, COX7A2L, CPD, CRIP2, CRK, CRKL, CRMP1, CRNKL1, CTNNB1, CTNND1, CTNND2, CTTN, CUX1, CXADR, CYCS, DAAM1, DAB1, DAG1, DAGLA, DAGLB, DBI, DBNL, DCBLD2, DCHS1, DCLK2, DDR2, DDX17, DDX39A, DDX3X, DDX3Y, DDX5, DENND11, DENND2A, DENND2B, DEPTOR, DGCR2, DHCR24, DHX29, DHX36, DHX9, DIDO1, DIP2B, DISP2, DLG3, DLG5, DLGAP4, DMTN, DMXL2, DNAJB1, DNAJB4, DNAJC13, DNAJC2, DNAJC5, DOCK1, DOCK11, DOK1, DRG1, DYNLL1, DYNLL2, DYRK1A, DYRK1B, EBAG9, EBF1, EBF2, EBF3, EDEM1, EEF1A1, EEF1A2, EEF1D, EEF2, EEIG2, EFNB1, EFNB2, EFNB3, EFR3B, EGFR, EHBP1, EIF1, EIF1B, EIF4ENIF1, EIF4H, EIF5B, ELAPOR2, EMD, EML4, EMSY, ENO1, ENO2, ENO3, EPB41, EPB41L1, EPB41L2, EPB41L3, EPB41L4B, EPB41L5, EPC1, EPDR1, EPHA2, EPHA3, EPHA4, EPHA5, EPHA7, EPHB1, EPHB2, EPHB3, EPHB4, ERBB2, ERBB4, ERBIN, ERC1, ERCC6L, ERP29, ESYT1, EXOC4, EZR, F2R, FAF1, FAIM2, FAM163A, FAM171A1, FAM171A2, FAM171B, FAM219A, FAM219B, FAM32A, FAM91A1, FAT3, FAT4, FBXO41, FCHSD2, FER, FERMT2, FGFR1, FGR, FIP1L1, FKBP15, FLNA, FLOT1, FLRT1, FLVCR1, FMN2, FNBP1L, FOXK1, FOXK2, FOXO3, FOXO4, FPGT, FRAS1, FRK, FRMD6, FRMPD1, FRS2, FRYL, FUBP1, FUBP3, FXYD1, FYN, GAB1, GAB2, GABRA1, GBF1, GDI2, GFPT1, GGT7, GIT1, GJC1, GMPR2, GOLGA2, GOLGA5, GOSR1, GPATCH1, GPATCH8, GPM6B, GPR19, GPRIN1, GPRIN3, GPSM1, GRB2, GRIK5, GSK3A, GSK3B, H2BC12, H2BC13, H2BC14, H2BC15, H2BC17, H2BC18, H2BC21, H2BC26, H2BC3, H2BC5, H2BC9, H4C1, H4C11, H4C12, H4C13, H4C14, H4C15, H4C16, H4C2, H4C3, H4C4, H4C5, H4C6, H4C8, H4C9, HACD3, HAND2, HBS1L, HDAC5, HDAC7, HECTD1, HEG1, HELZ, HGS, HID1, HNRNPA0, HNRNPA1, HNRNPA1L2, HNRNPA2B1, HNRNPA3, HNRNPC, HNRNPH3, HNRNPK, HNRNPM, HNRNPU, HNRNPUL1, HP1BP3, HRAS, HSD17B4, HSP90AB1, HSP90B1, HSPD1, HSPH1, IFNGR1, IGF1R, IGF2R, IGSF10, IGSF3, IGSF9B, IL6ST, ILF3, ING5, INO80E, INPPL1, INSR, IQGAP1, IRF2BPL, IRS1, IRS2, ISLR2, ITGA8, ITGB1, ITPR1, ITSN2, JAG2, JAK1, JAM3, JMY, JOSD1, JPT1, KAT2A, KCNB1, KCNH2, KCNH6, KCNH7, KCNK10, KCNK3, KCNK5, KCNQ2, KCNQ5, KDM1A, KIAA1549, KIAA1549L, KIDINS220, KIF16B, KIF1B, KIF21A, KIF23, KIF26A, KIF26B, KIRREL2, KIT, KLC1, KPNA1, KPNA5, KRAS, KRIT1, L1CAM, LAMP1, LAMTOR1, LAPTM4A, LAPTM4B, LARP1, LASP1, LAT2, LAYN, LCK, LDLR, LGALS3BP, LGR4, LIMD2, LITAF, LMBRD2, LMNA, LMNB2, LMO7, LMTK2, LNPEP, LRIG2, LRP1, LRP12, LRP1B, LRP5, LRP6, LRP8, LRRC24, LRRC4B, LRRTM2, LTAP1, LUC7L3, LUZP1, LYN, LZTS1, MAN1B1, MAP1A, MAP1B, MAP2, MAP3K7, MAP4K4, MAP6, MAPK1, MAPK14, MAPK3, MARCHF11, MARCHF7, MARK1, MARK3, MAT2A, MATR3, MBD3, MCL1, MDH1, MED1, MEGF8, MFAP3, MFF, MGRN1, MIB1, MIDEAS, MINK1, MORC3, MPZL1, MREG, MSH4, MTMR6, MTSS2, MTUS1, MYCBP2, MYO9B, NAALADL2, NAT10, NAV1, NCK1, NCK2, NCOA5, NCOA7, NCS1, NDFIP1, NDFIP2, NDRG2, NDRG3, NECAP2, NECTIN1, NECTIN3, NEDD4L, NEK9, NEO1, NETO2, NHERF1, NHS, NHSL2, NIF3L1, NISCH, NKD2, NLGN4X, NLGN4Y, NMNAT2, NOLC1, NPAS4, NPDC1, NR2C2, NRAS, NRCAM, NRP2, NRXN1, NRXN2, NSG1, NSG2, NTRK1, NTRK2, NTRK3, NUCB2, NUCKS1, NUCLEOLIN, NUFIP2, NUMA1, NUP214, OCRL, OSBPL11, OSBPL8, OXSR1, P2RX7, PABIR1, PABIR2, PAG1, PAK5, PALLD, PALM, PALM2AKAP2, PALMD, PALS1, PANX1, PAQR3, PARD3, PARD6B, PARM1, PAXIP1, PCBP2, PCDH1, PCDH17, PCDH18, PCDH8, PCDHGA1, PCDHGA10, PCDHGA11, PCDHGA12, PCDHGA2, PCDHGA3, PCDHGA4, PCDHGA5, PCDHGA6, PCDHGA7, PCDHGA9, PCDHGB1, PCDHGB2, PCDHGB3, PCDHGB4, PCDHGB5, PCDHGB6, PCDHGB7, PCDHGC3, PCDHGC4, PCDHGC5, PCNX1, PCNX3, PDE3B, PDGFRA, PDGFRB, PDHA1, PDHA2, PDLIM4, PDLIM5, PDS5B, PDZD4, PEA15, PEAK1, PEX1, PFDN6, PFKFB2, PFKFB3, PGRMC1, PGRMC2, PHB1, PHC1, PHIP, PHLDB1, PI4K2A, PI4K2B, PIK3AP1, PIK3R1, PIK3R2, PIK3R3, PIP4P2, PIP5K1A, PITHD1, PKM, PKP2, PKP4, PLCB3, PLCG1, PLD3, PLEC, PLEKHA1, PLEKHA3, PLEKHA6, PLEKHM3, PLPP5, PLPPR4, PLXNA1, PLXNA4, PLXND1, PNN, PNPLA6, POM121C, PPFIBP1, PPIG, PPIP5K2, PPP1CB, PPP1R12C, PPP1R16B, PPP1R21, PPP2R5D, PRAG1, PRKACA, PRKACB, PRKACG, PRKAR2A, PRKAR2B, PRKCA, PRKCG, PRKX, PRM2, PRP4K, PRPF31, PRRC1, PRRC2A, PRRC2B, PRUNE2, PSD3, PSMC2, PSMD8, PSTPIP1, PTAR1, PTK2, PTK7, PTPN11, PTPN13, PTPN18, PTPRA, PTPRD, PTPRE, PTPRF, PTPRN, PTPRN2, PTPRO, PTPRR, PTPRS, PTTG1IP, PXN, RAB10, RAB11A, RAB11B, RAB11FIP5, RAB13, RAB14, RAB29, RAB2B, RAB35, RAB6A, RAB6B, RAB7A, RAB8A, RAB8B, RAB9A, RAB9B, RABEP1, RAC1, RAC2, RAC3, RACGAP1, RACK1, RALA, RALB, RALBP1, RALGAPA1, RAN, RANBP1, RANBP2, RANBP3, RAP2C, RASA1, RAVER1, RBM12B, RBM14, RBM15, RBM20, RCC2, RCN1, RCN2, RCOR1, REEP3, RELL1, RELT, REPS1, RET, RFFL, RFTN1, RFX7, RGS19, RGS5, RHBDD2, RHBDF2, RHOA, RHOB, RHOBTB3, RHOC, RHOT1, RIC1, RICTOR, RING1, RMDN3, RNF149, RNF152, RNF19A, RNF208, RNF34, RNPS1, ROBO1, ROBO2, ROCK2, ROR1, ROR2, RP9, RPL10A, RPL23A, RPL29, RPL3, RPL35A, RPS10, RPS27, RPS27A, RPS27L, RPS6, RPS6KA6, RPS9, RRAGC, RRAS2, RSF1, RSRC2, RTL6, SACK1F, SART1, SCAMP1, SCAMP3, SCAMP5, SCARB1, SCARF2, SCN2A, SCN3A, SCN3B, SCN4A, SCN9A, SDC1, SDC3, SDC4, SDCBP, SDK1, SEC16A, SEC22B, SEMA3E, SEMA4B, SEMA4C, SEMA5A, SEMA6A, SEMA6D, SENP7, SEPSECS, SEPTIN7, SEPTIN9, SERBP1, SEZ6, SEZ6L2, SF3B1, SFPQ, SFT2D3, SGCB, SGIP1, SGSM2, SGTA, SH2B1, SH2D3C, SHANK2, SHB, SHC1, SHC3, SHD, SHMT2, SIDT2, SIK3, SIPA1L2, SIRPA, SLC10A4, SLC12A2, SLC12A4, SLC12A6, SLC12A7, SLC16A14, SLC16A9, SLC1A2, SLC1A5, SLC20A1, SLC20A2, SLC23A2, SLC26A2, SLC31A2, SLC35D3, SLC35E1, SLC35G2, SLC38A2, SLC38A9, SLC39A6, SLC43A1, SLC45A4, SLC4A10, SLC4A2, SLC4A7, SLC4A8, SLC6A8, SLC7A11, SLC7A14, SLC8A1, SLC8A3, SLC9A1, SLITRK5, SLITRK6, SLK, SMC3, SNAP23, SNAP29, SND1, SNRNP70, SNW1, SNX17, SNX9, SOCS5, SPART, SPEG, SPEN, SPRED1, SPRED2, SPRED3, SPRY1, SPRY2, SPRY4, SPTAN1, SPTBN1, SPTBN2, SPTLC1, SRC, SRCIN1, SRGAP2, SRP9, SRRM1, SRRM2, SRRT, SRSF1, SRSF11, SRSF12, SRSF3, SRSF7, SRSF9, SSBP1, SSTR1, SSTR2, ST3GAL5, STAM, STAM2, STAT3, STK11, STK11IP, STMN2, STMN3, STMN4, STRA6, STX4, STXBP1, STXBP3, SUCLG1, SUSD5, SUSD6, SUZ12, SV2A, SV2C, SVIL, SYT1, SYT11, SYT13, SYT2, SYT4, SYT5, SYT7, TAF3, TBC1D4, TBC1D8B, TBCB, TCF12, TCF20, TENM2, TENM4, TFAM, TFRC, TGFB1I1, TGM6, TH, THOC5, THRAP3, TIAM1, TJP2, TLN1, TM7SF3, TMEM106B, TMEM108, TMEM119, TMEM130, TMEM132A, TMEM132D, TMEM145, TMEM181, TMEM192, TMEM198, TMEM230, TMEM51, TMEM63B, TMF1, TMIGD2, TNFRSF21, TNIK, TNK2, TNS1, TOLLIP, TOMM70, TOR1AIP1, TPCN1, TRAPPC8, TRIM28, TRIM67, TRIM9, TRPM7, TSPAN14, TTC28, TTC3, TTYH3, TUBA1A, TUBA1B, TUBA1C, TUBA3C, TUBA3D, TUBA3E, TUBA4A, TUBA8, TUBAL3, TUBB, TUBB1, TUBB2A, TUBB2B, TUBB3, TUBB4B, TUBB6, TVP23B, U2SURP, UBA1, UBA52, UBAP2L, UBB, UBC, UBN1, UBN2, UBR4, UNC5A, UNC5B, UNC5C, URI1, USP15, USP34, USP8, UTRN, VANGL1, VANGL2, VASN, VAV2, VCL, VDAC1, VIM, VLDLR, VPS13D, VPS26B, VPS45, VSTM4, VTI1A, VTI1B, VWA5B2, WASF1, WASF3, WASHC2A, WASHC2C, WASL, WBP2, WDR77, WFS1, WRNIP1, WWP2, YAP1, YES1, YIPF2, YIPF5, YTHDC1, ZBTB21, ZC3H11A, ZC3HC1, ZDHHC13, ZDHHC17, ZDHHC20, ZDHHC5, ZDHHC8, ZFC3H1, ZFHX3, ZFR, ZFYVE9, ZMYM1, ZNF384, ZNF487, ZNF609, ZNRF3
Column: msb20139-s12.xls-Endo_proteomics-Human_Gene
Caption: Supplementary Table 15List of proteins retrieved in the phospho-proteomics assay. Those matching predictions based on the worm SH3 interactome are shown at the top of the list

Genes (8): CAP1, DLG4, DNMBP, GRB2, MAP3K10, NOSTRIN, OPHN1, VAV1
Column: msb20139-s10.xls-Endo_Kcore_Predictions-Human_Endocytosis_Ortholog
Caption: Supplementary Table 12Worm and human endocytosis protein predictions using the modified k-core algorithm with k = 3

Paper: PMC3658277
